Source: Rummagene, which extracts columns of genes from supplementary tables. Genes are given as human symbols even where the study used another organism, and not in the table's order.

Genes (6): C2 C7 C5 C3 C6 C4A
Column: v1.xml-Table_13-Combination

Paper: PMC13526829
